Paper: PMC6047665
Gene lists read by software from the paper's tables and supplementary files (Rummagene). Names were converted to human gene symbols, whatever the organism studied; row order is not kept.

Column: oncotarget-09-29403.nxml--Gene
Caption: mainly reflect the white blood cell contamination in the CTC samples. MYC, TP53, and ANXA**2**  Prostate cancer panel; detected gene expression signals in CTC and metastatic tissue and their correlationGenes not included in analysis due to low detection frequency in CTC samplesCYP11A1CYP17A1CYP19A1ESR1ESR2METPTCH1Genes not included in analysis due to frequent detection in CTC negative samplesMYCTP53ANXA2RControl genes not included in analysisGAPDHGUSBCD44CD45
Genes (27): AGR2 AHR AKR1C3 AKT2 AR AURKA BCL2 CDH1 CDH2 DDR1 EGFR EMP2 ERBB2 FOLH1 KLK3 KRT19 MDK POU5F1 PSCA RUNX2 SNAI1 SPINK1 SRD5A1 TACSTD2 TOP2A TUBB3 VEGFA

Column: oncotarget-09-29403.nxml--Unnamed_5
Genes (14): ANXA2R CD44 CYP11A1 CYP17A1 CYP19A1 ESR1 ESR2 GAPDH GUSB MET MYC PTCH1 PTPRC TP53
